Paper: PMC13326000
Gene lists read by software from the paper's tables and supplementary files (Rummagene). Names were converted to human gene symbols, whatever the organism studied; row order is not kept.

Column: v1.xml-TABLE_2-Antibodies; v2.xml-TABLE_2-Antibodies
Genes (5): SPP1, TBX19, GAPDH, YTHDF3, RUNX2
